Source: Rummagene, which extracts columns of genes from supplementary tables. Genes are given as human symbols even where the study used another organism, and not in the table's order.

Genes (11): APAF1, ANGPT2, BAX, BAD, BRCA1, ATM, ANGPT1, BCL2L1, CCNE1, BCL2, CASP8
Column: 12858_2019_105_MOESM1_ESM.docx-0-AKT1
Caption: All primers had been obtained from Qiagen. The gene using listed in Additional file **1**  The gene using for the quantitative real-time polymerase chain reaction analysis and gene expression analysis. (DOCX 18 kb)

Genes (11): FAS, CDK4, ERBB2, CFLAR, COL18A1, E2F1, CHEK2, CDK2, ETS2, CDKN1A, CDKN2A
Column: 12858_2019_105_MOESM1_ESM.docx-0-CDC25A

Genes (11): IFNA1, IGF1, GZMA, HTATIP2, CXCL8, ITGA3, IFNB1, FOS, ITGA2, ITGA1, ITGA4
Column: 12858_2019_105_MOESM1_ESM.docx-0-FGFR2

Genes (11): MMP2, MMP1, MCAM, MET, JUN, MAP2K1, MMP9, ITGB1, ITGB3, ITGB5, MDM2
Column: 12858_2019_105_MOESM1_ESM.docx-0-ITGAV

Genes (11): MTA2, MYC, NFKBIA, MTSS1, PIK3R1, PLAU, NFKB1, PDGFB, PDGFA, NME4, NME1
Column: 12858_2019_105_MOESM1_ESM.docx-0-MTA1

Genes (11): RB1, TGFB1, PNN, TEK, S100A4, SNCG, SERPINB5, RAF1, TERT, SERPINE1, SYK
Column: 12858_2019_105_MOESM1_ESM.docx-0-PLAUR

Genes (11): TNFRSF10B, TP53, TNF, VEGFA, TIMP1, TNFRSF1A, TNFRSF25, TIMP3, THBS1, EPDR1, TWIST1
Column: 12858_2019_105_MOESM1_ESM.docx-0-TGFBR1

Paper: PMC6352339
